Paper: PMC13808966
Source: Rummagene, which extracts columns of genes from supplementary tables. Genes are given as human symbols even where the study used another organism, and not in the table's order.

Column: SupplementaryFile1.pdf-1-Protein; SupplementaryFile1.pdf-18-Protein
Genes (6): SELP, IL13, BDNF, PPBP, IL17A, PF4

Column: SupplementaryFile1.pdf-10-Protein; SupplementaryFile1.pdf-11-Protein; SupplementaryFile1.pdf-12-Protein
Genes (5): SELP, PF4, IL13, IL17A, PPBP
